Source: Rummagene, which extracts columns of genes from supplementary tables. Genes are given as human symbols even where the study used another organism, and not in the table's order.

Genes (35): KIR3DL2, CD8B, TGFBR1, HAVCR2, CD4, CSF1R, IL17A, CD96, KDR, CD8A, TGFB1, STAT5A, CD244, PDCD1LG2, NCAM1, IFNG, KIR2DL3, CD3E, STAT5B, GZMB, CD274, CD79A, LAG3, CD40LG, STAT1, KIR3DL1, CTLA4, IDO1, IL21, KIR2DL4, CXCR4, CCR7, TIGIT, STAT4, KIR3DL3
Column: DM2022-8789515.nxml--Description
Caption: cell exhaustion, TBX21, and IFNG of Th1, IL21 of TFH, and FOXP3 of Treg (**Table 4**)  Spearman correlation analysis between TACC3 and markers of immune cells in patients with LUAD and normal tissueTumorRCD4+ T cellCD40LCXCR4CD8+ T cellCD8BT cell (general)CD3EB cellCD79AT cell exhaustionCTLA-4LAG3TIM3GZMBSLAMF4PD-L1CD96IDO1KDRPD-L2TGFBR1TIGITNatural killer cellKIR2DL3KIR2DL4KIR3DL1KIR3DL2KIR3DL3CD56NeutrophilsCD11bCCR7Th1STAT4STAT1IFNGTh2STAT5ATFHIL21Th17IL17ATregSTAT5BTGFB1MonocyteCSF1R

Paper: PMC9288335
